Paper: PMC6311902
Source: Rummagene, which extracts columns of genes from supplementary tables. Genes are given as human symbols even where the study used another organism, and not in the table's order.

Column: 12918_2018_Article_656.nxml--Protein
Caption: 2 × 10−7, and the lowest p-value of SVC was 3.49 × 10−14 (Table **6**)  List of proteins and their p-values simultaneously identified by LMM or LR-SAM methodsLMM(RF)IGJIGHG3IGHG1GPX3FBLN1C163AISLRFCG3AQSOX1FBLN3SHBGLG3BPCATBHPTPOSTNSODE1433SFSTL1CD5LAPOA4
Genes (13): APOA4, CD5L, EFEMP1, FBLN1, FSTL1, GPX3, ISLR, JCHAIN, MRS2, POSTN, QSOX1, SHBG, TYRP1
